Paper: PMC9986671 (part 44 of 57)
Source: Rummagene, which extracts columns of genes from supplementary tables. Genes are given as human symbols even where the study used another organism, and not in the table's order.

Column: 41598_2023_30892_MOESM3_ESM.xlsx-GSE48350-Unnamed_673
Caption: infection (Fig. 1a and Supplementary 1). Pathway Analysis of upregulated genes showed AGE-RAGE and p5**3**  Supplementary Information 3
Genes (16): CCND3 EIF4G1 FAABTP HOMEZ LRRC28 MRPL47 NPL NUP42 OXR1 PIP4K2B PSMD7 PTTG1IP SENP2 UBXN7 UTP18 VPS37D

Column: 41598_2023_30892_MOESM3_ESM.xlsx-GSE48350-Unnamed_674
Caption: infection (Fig. 1a and Supplementary 1). Pathway Analysis of upregulated genes showed AGE-RAGE and p5**3**  Supplementary Information 3
Genes (17): ARNT ATP5PO CCNA2 ERMAP HSPBAP1 KLF2 LRRC47 NDUFA13 NFE2L2 NIPA2 NOL6 POMGNT2 RTTN STAT3 VCP WBP11 ZFYVE27

Column: 41598_2023_30892_MOESM3_ESM.xlsx-GSE48350-Unnamed_675
Caption: infection (Fig. 1a and Supplementary 1). Pathway Analysis of upregulated genes showed AGE-RAGE and p5**3**  Supplementary Information 3
Genes (17): CREB1 DNM1 FAHD2A GABPA HSP90AB1 LYPLA2 MED1 NDUFA11 PSMD4 PTBP1 RAD51 RBM8A RPP25L SAMD4B SNX4 TCEAL8 VEZF1

Column: 41598_2023_30892_MOESM3_ESM.xlsx-GSE48350-Unnamed_676
Caption: infection (Fig. 1a and Supplementary 1). Pathway Analysis of upregulated genes showed AGE-RAGE and p5**3**  Supplementary Information 3
Genes (17): CCDC148 COMMD8 FUNDC2 KDM1A KIAA0513 LRATD1 LRRC49 MECR PSENEN RCN2 SAMD10 SIRT2 SLC25A15 UBAC2 UBE2V2 VAPA ZFP91

Column: 41598_2023_30892_MOESM3_ESM.xlsx-GSE48350-Unnamed_677
Caption: infection (Fig. 1a and Supplementary 1). Pathway Analysis of upregulated genes showed AGE-RAGE and p5**3**  Supplementary Information 3
Genes (17): AFG2B CCT6A DCX DOLPP1 GORASP2 H2BC21 LRRC20 MEF2A MRPL3 NSUN6 ODAD3 PATL1 PIH1D1 RBM15B RTN4 ZNF639 ZWILCH

Column: 41598_2023_30892_MOESM3_ESM.xlsx-GSE48350-Unnamed_678
Caption: infection (Fig. 1a and Supplementary 1). Pathway Analysis of upregulated genes showed AGE-RAGE and p5**3**  Supplementary Information 3
Genes (18): ATP6V0E2 CDH13 EBP GLCE MIER1 MRFAP1 MZT2A NADK2 NUP50 RHEBL1 RPS29 RTN3 SIRT6 SLC25A4 SMDT1 SPSB3 STARD3 TMED9

Column: 41598_2023_30892_MOESM3_ESM.xlsx-GSE48350-Unnamed_679
Caption: infection (Fig. 1a and Supplementary 1). Pathway Analysis of upregulated genes showed AGE-RAGE and p5**3**  Supplementary Information 3
Genes (18): ASPH CCNB1 CSNK2A2 KANSL1L MED4 MMACHC MRPL1 MRPL47 MRPL50 PARP2 RNPS1 ST6GALNAC6 SYMPK TATDN3 TBC1D7 TERF2IP TMEM59 VCP

Column: 41598_2023_30892_MOESM3_ESM.xlsx-GSE48350-Unnamed_680
Caption: infection (Fig. 1a and Supplementary 1). Pathway Analysis of upregulated genes showed AGE-RAGE and p5**3**  Supplementary Information 3
Genes (17): ATM DNTTIP1 EME2 LMLN LRRC41 MCPH1 PPP1R13L RBM12 RBM8A RPL24 RRBP1 SEC22C SNRPA1 TNRC6B TOP3A TTLL5 TUT1

Column: 41598_2023_30892_MOESM3_ESM.xlsx-GSE48350-Unnamed_681
Caption: infection (Fig. 1a and Supplementary 1). Pathway Analysis of upregulated genes showed AGE-RAGE and p5**3**  Supplementary Information 3
Genes (18): ABHD17C ALG10B ANP32B BET1 CAMK2B CCDC134 DLD FAM162A KLHL11 N4BP1 PPRC1 PSMC3 PTGES2 SCAMP1 SIRT3 SLC25A6 SPG11 ZNF512

Column: 41598_2023_30892_MOESM3_ESM.xlsx-GSE48350-Unnamed_682
Caption: infection (Fig. 1a and Supplementary 1). Pathway Analysis of upregulated genes showed AGE-RAGE and p5**3**  Supplementary Information 3
Genes (17): CCDC137 CD320 CLCN3 EIF4E2 KLHL12 LYRM7 MRPL44 MTX3 OSER1 SCAMP3 SEC23A SIGMAR1 TCERG1 TRAPPC12 VAMP3 XRCC6 ZDHHC16

Column: 41598_2023_30892_MOESM3_ESM.xlsx-GSE48350-Unnamed_683
Caption: infection (Fig. 1a and Supplementary 1). Pathway Analysis of upregulated genes showed AGE-RAGE and p5**3**  Supplementary Information 3
Genes (17): ACACA ACVR1B AP3D1 ATR AZI2 CCNT1 ISCA1 ITFG1 MAK16 MRPL51 NRXN1 PPP1R27 RAD23A SCAMP2 SFT2D2 SLC52A2 TMF1

Column: 41598_2023_30892_MOESM3_ESM.xlsx-GSE48350-Unnamed_684
Caption: infection (Fig. 1a and Supplementary 1). Pathway Analysis of upregulated genes showed AGE-RAGE and p5**3**  Supplementary Information 3
Genes (18): ATAD2B CAMK2A CSE1L DSTN H2AC6 HNRNPH1 KATNB1 MRPL54 MTSS2 PRDX2 PRKAR1B QTRT1 RNF34 RPAIN RTN4 SLC35B1 TMEM33 XRCC5

Column: 41598_2023_30892_MOESM3_ESM.xlsx-GSE48350-Unnamed_685
Caption: infection (Fig. 1a and Supplementary 1). Pathway Analysis of upregulated genes showed AGE-RAGE and p5**3**  Supplementary Information 3
Genes (17): CYC1 FOXK1 GFM1 GLS2 HNRNPH3 KLHL24 MRPL55 NAA25 NRXN3 PA2G4 PAICS PDP1 PITPNA PSME3 SLC25A5 TUT1 ZBTB20

Column: 41598_2023_30892_MOESM3_ESM.xlsx-GSE48350-Unnamed_686
Caption: infection (Fig. 1a and Supplementary 1). Pathway Analysis of upregulated genes showed AGE-RAGE and p5**3**  Supplementary Information 3
Genes (16): AIDA ANKHD1 ANLN CITED2 COA8 H2AC12 KBTBD2 MATCAP1 NRXN2 PGAM5 PSMB6 PWP1 RNF38 RNFT2 TBPL1 ZBTB45

Column: 41598_2023_30892_MOESM3_ESM.xlsx-GSE48350-Unnamed_687
Caption: infection (Fig. 1a and Supplementary 1). Pathway Analysis of upregulated genes showed AGE-RAGE and p5**3**  Supplementary Information 3
Genes (18): CCDC134 GFM2 H2AC15 NCALD NDUFB9 PDLIM5 PIGL PRDX6 PSMB4 RAB3GAP2 RAB7A RCL1 RPS14 RUVBL2 SNW1 UQCRC2 WBP4 ZBTB40

Column: 41598_2023_30892_MOESM3_ESM.xlsx-GSE48350-Unnamed_688
Caption: infection (Fig. 1a and Supplementary 1). Pathway Analysis of upregulated genes showed AGE-RAGE and p5**3**  Supplementary Information 3
Genes (17): CCDC137 CDK12 ENTR1 FAF1 GNA13 INTS5 LETMD1 LRP6 LZTFL1 MAK16 OSBP POGK RECQL5 RPS6KA5 TAF10 TAF4B TMF1

Column: 41598_2023_30892_MOESM3_ESM.xlsx-GSE48350-Unnamed_689
Caption: infection (Fig. 1a and Supplementary 1). Pathway Analysis of upregulated genes showed AGE-RAGE and p5**3**  Supplementary Information 3
Genes (17): ACVR2A CDK13 CYCS ECD FLAD1 FOXK2 GDI2 HDLBP IGFBPL1 INTS7 MIEF1 MIEN1 NOL9 PSMB5 RBBP4 TUFM ZNF689

Column: 41598_2023_30892_MOESM3_ESM.xlsx-GSE48350-Unnamed_690
Caption: infection (Fig. 1a and Supplementary 1). Pathway Analysis of upregulated genes showed AGE-RAGE and p5**3**  Supplementary Information 3
Genes (18): ANKHD1 CCDC127 CHMP4A CPEB3 GTSF1L KPNA4 LSM14B OLA1 PPP2CA PRCP PSMB2 PUF60 SAP130 STYXL1 TOGARAM1 TOMM20 ZNF277 ZNF629

Column: 41598_2023_30892_MOESM3_ESM.xlsx-GSE48350-Unnamed_691
Caption: infection (Fig. 1a and Supplementary 1). Pathway Analysis of upregulated genes showed AGE-RAGE and p5**3**  Supplementary Information 3
Genes (17): APPBP2 CDK16 CMIP ERICH3 GPAA1 H2BC5 HIRA KAT7 KATNBL1 LIMD1 LRP8 MRPL54 PSMB1 RBM25 SLC25A42 TMEM121B ZNF507

Column: 41598_2023_30892_MOESM3_ESM.xlsx-GSE48350-Unnamed_692
Caption: infection (Fig. 1a and Supplementary 1). Pathway Analysis of upregulated genes showed AGE-RAGE and p5**3**  Supplementary Information 3
Genes (18): ABRAXAS2 AP2A1 EFTUD2 EMC1 ENSA EPM2AIP1 MTMR9 PIM2 RABAC1 SNCB TMEM69 TRMT44 TSLIG3C UGGT2 YWHAB ZBTB40 ZCCHC8 ZNF623

Column: 41598_2023_30892_MOESM3_ESM.xlsx-GSE48350-Unnamed_693
Caption: infection (Fig. 1a and Supplementary 1). Pathway Analysis of upregulated genes showed AGE-RAGE and p5**3**  Supplementary Information 3
Genes (17): CHAC1 CHPT1 COPB2 COPS7A HINT1 HMGB3 IARS2 KPNA2 LRRC8A MEST POLR1F PSMB7 SLC66A1 SRSF11 TMEM147 VAT1L ZC3H10

Column: 41598_2023_30892_MOESM3_ESM.xlsx-GSE48350-Unnamed_694
Caption: infection (Fig. 1a and Supplementary 1). Pathway Analysis of upregulated genes showed AGE-RAGE and p5**3**  Supplementary Information 3
Genes (17): ABCB8 ATP2A2 BTRC CADPS COPA CYCS GPBP1L1 IK LRRC8B NAA16 PSMB4 RNF167 SLC25A23 SMARCE1 TATDN2 TRMT10C XPO1

Column: 41598_2023_30892_MOESM3_ESM.xlsx-GSE48350-Unnamed_695
Caption: infection (Fig. 1a and Supplementary 1). Pathway Analysis of upregulated genes showed AGE-RAGE and p5**3**  Supplementary Information 3
Genes (18): APBB1 B2M CHCHD3 CNNM2 CUL4A GDAP1 LSG1 LSM14A MTMR4 MTR NAA15 NKIRAS1 PET100 RECQL5 RPS19BP1 RSRC1 SLC25A22 UBALD1

Column: 41598_2023_30892_MOESM3_ESM.xlsx-GSE48350-Unnamed_696
Caption: infection (Fig. 1a and Supplementary 1). Pathway Analysis of upregulated genes showed AGE-RAGE and p5**3**  Supplementary Information 3
Genes (17): ARHGDIA C1QBP EMC6 GSTCD HMGB1 LINGO1 MDH1 METAP1D MLX MRPL10 POMC PSMB3 RHEBL1 SIL1 TAF5 UBALD2 YWHAE

Column: 41598_2023_30892_MOESM3_ESM.xlsx-GSE48350-Unnamed_697
Caption: infection (Fig. 1a and Supplementary 1). Pathway Analysis of upregulated genes showed AGE-RAGE and p5**3**  Supplementary Information 3
Genes (18): AGFG2 CBLN1 CHD2 EMC7 EMG1 HCFC1R1 HSPH1 MBTPS2 NDUFA7 PPP2R2C RBM25 RBX1 RNF169 SLC12A4 TMEM68 USP9X XPO6 ZNRD2

Column: 41598_2023_30892_MOESM3_ESM.xlsx-GSE48350-Unnamed_698
Caption: infection (Fig. 1a and Supplementary 1). Pathway Analysis of upregulated genes showed AGE-RAGE and p5**3**  Supplementary Information 3
Genes (18): ACAP2 BCL7A CCDC90B KANSL3 LMLN MBOAT7 MMAB NDEL1 PSIP1 PSMB1 RB1 RUSC2 STAT3 TBC1D10A TRAPPC2L UBB VTI1A XPO5

Column: 41598_2023_30892_MOESM3_ESM.xlsx-GSE48350-Unnamed_699
Caption: infection (Fig. 1a and Supplementary 1). Pathway Analysis of upregulated genes showed AGE-RAGE and p5**3**  Supplementary Information 3
Genes (16): ACAD9 AP2S1 ASAH1 ATP2A2 BAIAP2 BYSL H2AC12 MAML1 MGA OGA RBM14-RBM4 SKP1 UBAP2L UBXN8 YWHAQ ZNF268

Column: 41598_2023_30892_MOESM3_ESM.xlsx-GSE48350-Unnamed_700
Caption: infection (Fig. 1a and Supplementary 1). Pathway Analysis of upregulated genes showed AGE-RAGE and p5**3**  Supplementary Information 3
Genes (16): AGFG2 CBX5 DCAF5 ERAP1 MAP4K1 MERTK MINK1 MTR MTX1 NPTN SPSB3 TBC1D10B TSC2 VTI1B ZNF593 ZNF678

Column: 41598_2023_30892_MOESM3_ESM.xlsx-GSE48350-Unnamed_701
Caption: infection (Fig. 1a and Supplementary 1). Pathway Analysis of upregulated genes showed AGE-RAGE and p5**3**  Supplementary Information 3
Genes (17): ANAPC5 CAMLG CBX4 CFAP43 DCAF6 FOXJ3 HMGB1 JMJD4 KIF22 LIG3 LYRM1 MCTS1 NFYA RPL10 SLC25A37 SRRM2 ZNF227

Column: 41598_2023_30892_MOESM3_ESM.xlsx-GSE48350-Unnamed_702
Caption: infection (Fig. 1a and Supplementary 1). Pathway Analysis of upregulated genes showed AGE-RAGE and p5**3**  Supplementary Information 3
Genes (17): ABT1 ACSL4 BCKDHA CBX3 CHD2 GPR153 IMMT KPNB1 MYC NFYB PDRG1 PRMT1 PTPN9 TTLL5 TUG1 ZNF226 ZNF264

Column: 41598_2023_30892_MOESM3_ESM.xlsx-GSE48350-Unnamed_703
Caption: infection (Fig. 1a and Supplementary 1). Pathway Analysis of upregulated genes showed AGE-RAGE and p5**3**  Supplementary Information 3
Genes (16): ATP5MK CSDE1 JMJD6 KCTD5 MCOLN1 NCDN NFYC PABPC1L PEF1 PSMC4 RBM14 RNF138 SRRM4 UQCC1 YWHAQ ZXDC

Column: 41598_2023_30892_MOESM3_ESM.xlsx-GSE48350-Unnamed_704
Caption: infection (Fig. 1a and Supplementary 1). Pathway Analysis of upregulated genes showed AGE-RAGE and p5**3**  Supplementary Information 3
Genes (17): ANKRD54 ARL3 DOP1A LYRM7 LZTFL1 METTL1 MTX3 PIP4K2B PMM1 PTPN4 RBM15 RHBDD1 SLC25A38 STX12 UCHL3 YKT6 YWHAG

Column: 41598_2023_30892_MOESM3_ESM.xlsx-GSE48350-Unnamed_705
Caption: infection (Fig. 1a and Supplementary 1). Pathway Analysis of upregulated genes showed AGE-RAGE and p5**3**  Supplementary Information 3
Genes (17): AFG3L2 ANKIB1 CCNJ COQ7 DIP2B GBF1 GLRX5 NFKBIL1 PPRC1 RABGAP1 RPL15 SLC25A32 SRRD TMA7 TMEM131 UBFD1 YWHAH

Column: 41598_2023_30892_MOESM3_ESM.xlsx-GSE48350-Unnamed_706
Caption: infection (Fig. 1a and Supplementary 1). Pathway Analysis of upregulated genes showed AGE-RAGE and p5**3**  Supplementary Information 3
Genes (16): ACAT2 CARHSP1 CCNI COQ4 FDX1 IFRD1 MRPL27 PEX2 RBM33 RELL1 RPL18 SLC25A33 TRMT10C UCHL5 XIAP XPO7

Column: 41598_2023_30892_MOESM3_ESM.xlsx-GSE48350-Unnamed_707
Caption: infection (Fig. 1a and Supplementary 1). Pathway Analysis of upregulated genes showed AGE-RAGE and p5**3**  Supplementary Information 3
Genes (17): CCNT1 CHMP4A COQ3 ECPAS EXOSC5 FOXO1 HLA-A KBTBD4 MRPL28 NME1 PDE12 PET100 PEX1 PLEKHB2 RBM14 SLC25A36 TTC9C

Column: 41598_2023_30892_MOESM3_ESM.xlsx-GSE48350-Unnamed_708
Caption: infection (Fig. 1a and Supplementary 1). Pathway Analysis of upregulated genes showed AGE-RAGE and p5**3**  Supplementary Information 3
Genes (17): ATP6V1A ATXN3 BBIP1 COQ2 GPCPD1 LRPPRC MAPK8IP1 MATCAP1 MDH1 PGRMC2 RBM15 RPUSD4 SPCS1 THUMPD3 TMEM41B TYRO3 ZFPM2

Column: 41598_2023_30892_MOESM3_ESM.xlsx-GSE48350-Unnamed_709
Caption: infection (Fig. 1a and Supplementary 1). Pathway Analysis of upregulated genes showed AGE-RAGE and p5**3**  Supplementary Information 3
Genes (16): ABI2 BCL2L11 BTF3L4 CCAR1 EIF2S3 EZR GLRX3 HPRT1 KDELR1 MDH2 NBR1 NFX1 SAT1 SNF8 UTP18 XRN1

Column: 41598_2023_30892_MOESM3_ESM.xlsx-GSE48350-Unnamed_710
Caption: infection (Fig. 1a and Supplementary 1). Pathway Analysis of upregulated genes showed AGE-RAGE and p5**3**  Supplementary Information 3
Genes (16): CD59 CEP57L1 DIAPH3 HNRNPH1 HYI LTBP4 MRPL24 OSER1 RAB9A SLC12A9 SMCHD1 TONSL TRMT5 UTP3 YWHAZ ZFPM1

Column: 41598_2023_30892_MOESM3_ESM.xlsx-GSE48350-Unnamed_711
Caption: infection (Fig. 1a and Supplementary 1). Pathway Analysis of upregulated genes showed AGE-RAGE and p5**3**  Supplementary Information 3
Genes (17): CAPRIN1 CCNA2 CCNC GRWD1 HACL1 IMP3 MRPL30 NDUFA13 NEDD4L OSBP PFN2 RPUSD2 SAMD4B SCAND1 SFPQ STK4 TRMT6

Column: 41598_2023_30892_MOESM3_ESM.xlsx-GSE48350-Unnamed_712
Caption: infection (Fig. 1a and Supplementary 1). Pathway Analysis of upregulated genes showed AGE-RAGE and p5**3**  Supplementary Information 3
Genes (16): ALMS1 CCAR2 CCT8 CHMP2A EIF6 GORASP2 GOT1 HNRNPH3 NDUFA12 PEX7 SCAF11 SLAIN2 STK16 TLN1 TRMT2A ZFP36L2

Column: 41598_2023_30892_MOESM3_ESM.xlsx-GSE48350-Unnamed_713
Caption: infection (Fig. 1a and Supplementary 1). Pathway Analysis of upregulated genes showed AGE-RAGE and p5**3**  Supplementary Information 3
Genes (17): ABI1 ATXN7L3B BAIAP2L1 BRWD1 DPP7 ENTR1 EXOSC2 GFPT1 IMP4 PEX3 PMPCA SFPQ STXBP3 TDP1 TMCO1 TRMT2B ZWILCH

Column: 41598_2023_30892_MOESM3_ESM.xlsx-GSE48350-Unnamed_714
Caption: infection (Fig. 1a and Supplementary 1). Pathway Analysis of upregulated genes showed AGE-RAGE and p5**3**  Supplementary Information 3
Genes (17): BYSL DCUN1D5 EXOSC1 FOXN2 GLG1 GMCL1 KPNA2 KRABD5 LAMTOR2 MIF MRFAP1 NAA38 PSMG3 RCN2 SLC20A1 TASP1 ZCCHC4

Column: 41598_2023_30892_MOESM3_ESM.xlsx-GSE48350-Unnamed_715
Caption: infection (Fig. 1a and Supplementary 1). Pathway Analysis of upregulated genes showed AGE-RAGE and p5**3**  Supplementary Information 3
Genes (17): ATP6V1H AVL9 CCT5 CSTF3 CWC27 FHIP2B GGCT GOSR2 LAMTOR1 LETM1 NUAK2 SELENOT THAP7 TMPO VGF ZNF3 ZNF684

Column: 41598_2023_30892_MOESM3_ESM.xlsx-GSE48350-Unnamed_716
Caption: infection (Fig. 1a and Supplementary 1). Pathway Analysis of upregulated genes showed AGE-RAGE and p5**3**  Supplementary Information 3
Genes (15): ATP6V1D CHST11 COPE DCUN1D3 GOSR1 NOL6 PEX3 PPP1R3E SPSB3 TATDN3 TFCP2 TMEM9B ZFP1 ZNF200 ZNF576

Column: 41598_2023_30892_MOESM3_ESM.xlsx-GSE48350-Unnamed_717
Caption: infection (Fig. 1a and Supplementary 1). Pathway Analysis of upregulated genes showed AGE-RAGE and p5**3**  Supplementary Information 3
Genes (16): ANKMY2 ANKRD39 AREL1 ARF4 BPTF CPTP DTNB KDM5A MTTP PHYKPL PIN1 PTPMT1 RBM4B TATDN1 TMEM59 YIPF2

Column: 41598_2023_30892_MOESM3_ESM.xlsx-GSE48350-Unnamed_718
Caption: infection (Fig. 1a and Supplementary 1). Pathway Analysis of upregulated genes showed AGE-RAGE and p5**3**  Supplementary Information 3
Genes (16): ATP5MC3 CERT1 DMAC2L FNDC5 HIRA HMGCL LRSAM1 NAA38 PIN4 PSMC5 RREB1 SLC33A1 SMAD2 TWF1 YIPF5 ZBTB37

Column: 41598_2023_30892_MOESM3_ESM.xlsx-GSE48350-Unnamed_719
Caption: infection (Fig. 1a and Supplementary 1). Pathway Analysis of upregulated genes showed AGE-RAGE and p5**3**  Supplementary Information 3
Genes (15): ATP5MC2 CDK17 CFAP20 CRIPT EMC1 EME2 FNDC4 HSPA9 MUL1 OSGEP PSMC3 RBM48 SLC25A3 TRMT2A YEATS4

Column: 41598_2023_30892_MOESM3_ESM.xlsx-GSE48350-Unnamed_720
Caption: infection (Fig. 1a and Supplementary 1). Pathway Analysis of upregulated genes showed AGE-RAGE and p5**3**  Supplementary Information 3
Genes (17): ACBD6 COMMD8 EFCAB11 FAM162A HSPBAP1 MDH1B MIB2 MVK NBN NLK PIGT POLR1F PSMC4 RDX UBALD1 ULK1 YBX3

Column: 41598_2023_30892_MOESM3_ESM.xlsx-GSE48350-Unnamed_721
Caption: infection (Fig. 1a and Supplementary 1). Pathway Analysis of upregulated genes showed AGE-RAGE and p5**3**  Supplementary Information 3
Genes (17): ARHGDIA ATP5MC1 CBX6 CCDC88A COMMD9 DGUOK GPBP1L1 MRPL38 MRPL4 PNKP PRORP PRP4K PSMC1 RBM39 RPA2 ZNF565 ZNF710

Column: 41598_2023_30892_MOESM3_ESM.xlsx-GSE48350-Unnamed_722
Caption: infection (Fig. 1a and Supplementary 1). Pathway Analysis of upregulated genes showed AGE-RAGE and p5**3**  Supplementary Information 3
Genes (17): CTXN1 CWC22 EFCAB7 FTSJ1 HS2ST1 NADK2 NUAK2 PNPT1 RBM4B STAG1 TAF15 TBL1X TMEM198 TMSB10 TTLL1 UBE2G1 ZNF706

Column: 41598_2023_30892_MOESM3_ESM.xlsx-GSE48350-Unnamed_723
Caption: infection (Fig. 1a and Supplementary 1). Pathway Analysis of upregulated genes showed AGE-RAGE and p5**3**  Supplementary Information 3
Genes (16): CDK13 DSE EEA1 INPP5A LARS1 MIB1 PSMC2 PTCH1 RANBP2 RBM14-RBM4 RNF44 RRBP1 SNAPC5 TAF13 TRAPPC13 TRMT13

Column: 41598_2023_30892_MOESM3_ESM.xlsx-GSE48350-Unnamed_724
Caption: infection (Fig. 1a and Supplementary 1). Pathway Analysis of upregulated genes showed AGE-RAGE and p5**3**  Supplementary Information 3
Genes (17): ANKRD49 ATP5F1E ATP5ME CC2D1A CPEB3 DNAJC12 FXR2 H2AC6 HMG20B HMGCR IKBKB LYRM7 MAD2L1 RANBP1 RBM3 SLC25A53 TAF10

Column: 41598_2023_30892_MOESM3_ESM.xlsx-GSE48350-Unnamed_725
Caption: infection (Fig. 1a and Supplementary 1). Pathway Analysis of upregulated genes showed AGE-RAGE and p5**3**  Supplementary Information 3
Genes (17): ATP5PD BUD23 CLIP1 CPEB4 DHX35 DNAJC16 GDI2 GEMIN2 LRRC59 ME2 RAB40B RBM4 RSL1D1 TAF8 TRAPPC2L TUBA1C ZNF696

Column: 41598_2023_30892_MOESM3_ESM.xlsx-GSE48350-Unnamed_726
Caption: infection (Fig. 1a and Supplementary 1). Pathway Analysis of upregulated genes showed AGE-RAGE and p5**3**  Supplementary Information 3
Genes (16): ALG11 ART5 BCCIP CDC42SE2 COQ7 DBP DHX37 LRRC57 NUCLEOLIN OFD1 OLA1 QRICH1 RAB40C TP53BP1 TRIP13 VBP1

Column: 41598_2023_30892_MOESM3_ESM.xlsx-GSE48350-Unnamed_727
Caption: infection (Fig. 1a and Supplementary 1). Pathway Analysis of upregulated genes showed AGE-RAGE and p5**3**  Supplementary Information 3
Genes (16): ATP6V0A1 CFAP20 CLTC DDOST ERP29 LRRC47 NMRAL1 NUP42 PEF1 PPME1 SIX5 SNX3 SURF6 TSLIG1 TSLIG3B TUG1

Column: 41598_2023_30892_MOESM3_ESM.xlsx-GSE48350-Unnamed_728
Caption: infection (Fig. 1a and Supplementary 1). Pathway Analysis of upregulated genes showed AGE-RAGE and p5**3**  Supplementary Information 3
Genes (17): CCNT1 COQ4 DYM EPM2AIP1 ISG20L2 LYPLA2 NHP2 NUS1 RBM39 SBF1 SLC25A17 SNX4 TAF6 TOMM5 TRIM8 TRPC4AP TRPS1

Column: 41598_2023_30892_MOESM3_ESM.xlsx-GSE48350-Unnamed_729
Caption: infection (Fig. 1a and Supplementary 1). Pathway Analysis of upregulated genes showed AGE-RAGE and p5**3**  Supplementary Information 3
Genes (16): ARL1 DFFA DLG1 DSTYK N4BP2 NNT PIK3C3 RSBN1 RUVBL2 SBF2 SLC35E1 TAF15 TAF5 TOMM6 TOPBP1 ZNF706

Column: 41598_2023_30892_MOESM3_ESM.xlsx-GSE48350-Unnamed_730
Caption: infection (Fig. 1a and Supplementary 1). Pathway Analysis of upregulated genes showed AGE-RAGE and p5**3**  Supplementary Information 3
Genes (17): ATP5F1D COLGALT1 DLAT DLG2 EEIG2 ERH NAA10 NDUFA11 NSUN2 PMPCA RBM45 RNFT2 SIAH2 SLC30A5 SNX5 TUFM UBFD1

Column: 41598_2023_30892_MOESM3_ESM.xlsx-GSE48350-Unnamed_731
Caption: infection (Fig. 1a and Supplementary 1). Pathway Analysis of upregulated genes showed AGE-RAGE and p5**3**  Supplementary Information 3
Genes (17): AP3S1 CTSA DHX36 GTF3C1 KDM1A MAD1L1 MAP4K1 MAPK1IP1L NSUN6 PARVA PRPF4 SLC25A44 SLC9A1 SWT1 TAF3 TMEM116 TMX3

Column: 41598_2023_30892_MOESM3_ESM.xlsx-GSE48350-Unnamed_732
Caption: infection (Fig. 1a and Supplementary 1). Pathway Analysis of upregulated genes showed AGE-RAGE and p5**3**  Supplementary Information 3
Genes (17): ABHD3 FAM161B GTF3C5 H2AX HIVEP1 INTS1 MANBA MRPL47 PI4KA PMVK RPL26L1 SMU1 SOD1 TMX1 XXYLT1 ZNF200 ZWILCH

Column: 41598_2023_30892_MOESM3_ESM.xlsx-GSE48350-Unnamed_733
Caption: infection (Fig. 1a and Supplementary 1). Pathway Analysis of upregulated genes showed AGE-RAGE and p5**3**  Supplementary Information 3
Genes (17): ABHD2 BRD3 MAML1 MRPL46 NDUFB5 PNKD POGK PPP2R5B PRMT7 RPS27 RTN3 SAE1 SLC25A46 SLC38A2 SNX9 XPR1 XRCC5

Column: 41598_2023_30892_MOESM3_ESM.xlsx-GSE48350-Unnamed_734
Caption: infection (Fig. 1a and Supplementary 1). Pathway Analysis of upregulated genes showed AGE-RAGE and p5**3**  Supplementary Information 3
Genes (17): ANKRD11 AREL1 B3GNT4 BRMS1L DAP3 DCAF8 GPSM2 H2AZ2 IFNGR1 MICAL2 NDRG3 NDUFB3 RBM12 RPS29 SIRT2 SOCS7 TOMM20

Column: 41598_2023_30892_MOESM3_ESM.xlsx-GSE48350-Unnamed_735
Caption: infection (Fig. 1a and Supplementary 1). Pathway Analysis of upregulated genes showed AGE-RAGE and p5**3**  Supplementary Information 3
Genes (17): ALDOA ANKRD12 CFAP36 EEF2 EFTUD2 ENO1 KATNB1 KLHL11 MUL1 PAICS RAB11FIP3 RBL1 RNPS1 TCF12 USP31 UTP25 ZCCHC8

Column: 41598_2023_30892_MOESM3_ESM.xlsx-GSE48350-Unnamed_736
Caption: infection (Fig. 1a and Supplementary 1). Pathway Analysis of upregulated genes showed AGE-RAGE and p5**3**  Supplementary Information 3
Genes (17): ANLN ATM COPA DBI DCP2 DDAH2 FOXK2 MRPL44 N4BP2 TAF8 TARS1 TFCP2 TLE5 TMEM147 TOR1AIP1 TPGS1 UBALD1

Column: 41598_2023_30892_MOESM3_ESM.xlsx-GSE48350-Unnamed_737
Caption: infection (Fig. 1a and Supplementary 1). Pathway Analysis of upregulated genes showed AGE-RAGE and p5**3**  Supplementary Information 3
Genes (15): ANAPC5 BAP1 CTSA DCAF6 EME2 GGCX PHF21A PRCP PSMA5 PTPRS RBM42 RNF169 RPS19BP1 TRAPPC6B YBX2

Column: 41598_2023_30892_MOESM3_ESM.xlsx-GSE48350-Unnamed_738
Caption: infection (Fig. 1a and Supplementary 1). Pathway Analysis of upregulated genes showed AGE-RAGE and p5**3**  Supplementary Information 3
Genes (17): ATP5MC1 CCDC124 CCNB1 EMG1 FAM162A HMBOX1 INTS1 INVS ITPKA MDM4 MRPL52 NPL PPM1D RFT1 RNF115 SLC25A53 TSLIG3C

Column: 41598_2023_30892_MOESM3_ESM.xlsx-GSE48350-Unnamed_739
Caption: infection (Fig. 1a and Supplementary 1). Pathway Analysis of upregulated genes showed AGE-RAGE and p5**3**  Supplementary Information 3
Genes (17): ARHGDIA ELAVL3 ESD JDP2 KIF15 KIF3A LRP8 MYC NCR3LG1 PIGB RANGRF RBKS SNRNP200 SURF4 TOP2B ZMAT2 ZNF653

Column: 41598_2023_30892_MOESM3_ESM.xlsx-GSE48350-Unnamed_740
Caption: infection (Fig. 1a and Supplementary 1). Pathway Analysis of upregulated genes showed AGE-RAGE and p5**3**  Supplementary Information 3
Genes (17): ASAH1 CACFD1 DCPS FLCN HBS1L HCFC1R1 IMMP2L LRRC58 MRPL50 QRICH1 RASSF7 RBMS2 RTTN SLC15A4 SLC25A28 SLC25A3 ZMAT5

Column: 41598_2023_30892_MOESM3_ESM.xlsx-GSE48350-Unnamed_741
Caption: infection (Fig. 1a and Supplementary 1). Pathway Analysis of upregulated genes showed AGE-RAGE and p5**3**  Supplementary Information 3
Genes (16): ARV1 FPGS HSP90AB1 KDM3A MED1 NAA16 PAICS PEF1 PSMA4 RPRD1A SPRED1 SSH2 TENM2 TJP1 TP53INP1 ZNF592

Column: 41598_2023_30892_MOESM3_ESM.xlsx-GSE48350-Unnamed_742
Caption: infection (Fig. 1a and Supplementary 1). Pathway Analysis of upregulated genes showed AGE-RAGE and p5**3**  Supplementary Information 3
Genes (16): ANLN BPTF DBP EFCAB14 MUC1 NHLRC3 PHF14 PHLPP1 RAMAC REV3L TAF1 TMEM33 TRIP13 TUBGCP2 ZFAND2A ZNF622

Column: 41598_2023_30892_MOESM3_ESM.xlsx-GSE48350-Unnamed_743
Caption: infection (Fig. 1a and Supplementary 1). Pathway Analysis of upregulated genes showed AGE-RAGE and p5**3**  Supplementary Information 3
Genes (16): AHNAK FAM168A INTS7 ISG20L2 KLHDC4 LRRC8B MAML1 MRPL4 PGAM5 PIH1D1 PSPH RSRP1 SLC61A1 SRA1 TOMM5 ZNRD2

Column: 41598_2023_30892_MOESM3_ESM.xlsx-GSE48350-Unnamed_744
Caption: infection (Fig. 1a and Supplementary 1). Pathway Analysis of upregulated genes showed AGE-RAGE and p5**3**  Supplementary Information 3
Genes (16): ANKRD9 CDK5R1 CNNM2 CPSF7 FUNDC2 GLDC ITPRID2 LSM3 MED4 NTMT1 QSOX2 RCOR3 TAB3 TMF1 UBFD1 UGP2

Column: 41598_2023_30892_MOESM3_ESM.xlsx-GSE48350-Unnamed_745
Caption: infection (Fig. 1a and Supplementary 1). Pathway Analysis of upregulated genes showed AGE-RAGE and p5**3**  Supplementary Information 3
Genes (17): ATG101 CCNDBP1 CNOT4 CYCS ENO1 GMPPA H2AC15 MED7 MRPL2 PNPT1 POGK PPP2R3C RGL2 SEC23B TMEM165 UTP14A XPO1

Column: 41598_2023_30892_MOESM3_ESM.xlsx-GSE48350-Unnamed_746
Caption: infection (Fig. 1a and Supplementary 1). Pathway Analysis of upregulated genes showed AGE-RAGE and p5**3**  Supplementary Information 3
Genes (17): CCT2 CNNM3 CNOT7 CPSF6 GUSB HES4 HMG20A LSM14B NUCKS1 PCF11 RCOR1 SARNP STK36 STYXL1 TM9SF3 TOMM34 TPGS1

Column: 41598_2023_30892_MOESM3_ESM.xlsx-GSE48350-Unnamed_747
Caption: infection (Fig. 1a and Supplementary 1). Pathway Analysis of upregulated genes showed AGE-RAGE and p5**3**  Supplementary Information 3
Genes (17): AAMP ANKRD50 CBX5 DCAF4 DDX41 GUK1 KANSL3 KDM6A LIG3 MRPL54 PTPRS RAD23A RPL24 THEM4 TMEM141 VMA22 ZFP64

Column: 41598_2023_30892_MOESM3_ESM.xlsx-GSE48350-Unnamed_748
Caption: infection (Fig. 1a and Supplementary 1). Pathway Analysis of upregulated genes showed AGE-RAGE and p5**3**  Supplementary Information 3
Genes (17): ACAD9 ALG10B CCDC127 CHMP1B DCAF7 DR1 IARS1 MEA1 PAXBP1 PSMB7 RHBDD3 SCYL1 SLC25A16 SLC25A25 TOMM20 TRNT1 TTC9C

Column: 41598_2023_30892_MOESM3_ESM.xlsx-GSE48350-Unnamed_749
Caption: infection (Fig. 1a and Supplementary 1). Pathway Analysis of upregulated genes showed AGE-RAGE and p5**3**  Supplementary Information 3
Genes (17): AKR1A1 ARAP1 CYB5B DCAF6 HAX1 IMMP2L MANEA MLST8 NF2 PGAP2 PUS7 RECQL5 RHBDD2 RNF121 RYBP UBLCP1 ZNF800

Column: 41598_2023_30892_MOESM3_ESM.xlsx-GSE48350-Unnamed_750
Caption: infection (Fig. 1a and Supplementary 1). Pathway Analysis of upregulated genes showed AGE-RAGE and p5**3**  Supplementary Information 3
Genes (16): AAK1 ATP5PB CBX3 CHCHD2 GABPA MRPS2 OSER1 PIK3C3 PSMB3 PTPN1 REV3L TMEM158 TPGS2 TRPC4AP YWHAG ZNF292

Column: 41598_2023_30892_MOESM3_ESM.xlsx-GSE48350-Unnamed_751
Caption: infection (Fig. 1a and Supplementary 1). Pathway Analysis of upregulated genes showed AGE-RAGE and p5**3**  Supplementary Information 3
Genes (17): CTU2 EHMT1 KCTD5 KIF1B KLF15 LPCAT4 MDM4 MYC NDUFA6 POGZ PPP1R12B PRMT5 PSMB1 PTBP1 SLAIN2 UQCC1 YWHAH

Column: 41598_2023_30892_MOESM3_ESM.xlsx-GSE48350-Unnamed_752
Caption: infection (Fig. 1a and Supplementary 1). Pathway Analysis of upregulated genes showed AGE-RAGE and p5**3**  Supplementary Information 3
Genes (17): ATXN7L3B BCKDHA CLPTM1 CYB561 DCK EXOSC5 GHITM HELZ MMAB PIP4K2B PPP6C PREPL QSOX2 SEC22B TOMM34 ZER1 ZNF653

Column: 41598_2023_30892_MOESM3_ESM.xlsx-GSE48350-Unnamed_753
Caption: infection (Fig. 1a and Supplementary 1). Pathway Analysis of upregulated genes showed AGE-RAGE and p5**3**  Supplementary Information 3
Genes (16): BDP1 CAMLG COQ9 ERAP1 FMR1 MNT NCOA2 NXT2 PRPF6 RBM17 RBPJ RTTN TRAPPC6A TSC2 ZNF227 ZNF527

Column: 41598_2023_30892_MOESM3_ESM.xlsx-GSE48350-Unnamed_754
Caption: infection (Fig. 1a and Supplementary 1). Pathway Analysis of upregulated genes showed AGE-RAGE and p5**3**  Supplementary Information 3
Genes (15): COQ6 GLG1 LATS2 MECR NDUFA2 NGRN PGRMC2 PPP1R12C PRMT1 RBM14 RNF19B STARD3NL TBL1XR1 WRNIP1 ZFP91

Column: 41598_2023_30892_MOESM3_ESM.xlsx-GSE48350-Unnamed_755
Caption: infection (Fig. 1a and Supplementary 1). Pathway Analysis of upregulated genes showed AGE-RAGE and p5**3**  Supplementary Information 3
Genes (17): COQ4 DNAJC30 HSDL1 IMMT IRS2 KCNAB2 MMD MRPL3 PIH1D1 PRDX3 PSMD8 RABEP1 SAMM50 SEC22A TFE3 TRNT1 ZNF226

Column: 41598_2023_30892_MOESM3_ESM.xlsx-GSE48350-Unnamed_756
Caption: infection (Fig. 1a and Supplementary 1). Pathway Analysis of upregulated genes showed AGE-RAGE and p5**3**  Supplementary Information 3
Genes (17): BZW2 DDX56 EIF2S3 GLCE HAGH MBOAT2 MRPL1 NCOA3 PATL1 PPHLN1 PRDX5 PSMD9 R3HCC1L RPL7L1 SCAND1 TMEM135 ZNF224

Column: 41598_2023_30892_MOESM3_ESM.xlsx-GSE48350-Unnamed_757
Caption: infection (Fig. 1a and Supplementary 1). Pathway Analysis of upregulated genes showed AGE-RAGE and p5**3**  Supplementary Information 3
Genes (17): ABHD12 BTF3L4 CAPRIN1 CAPZB CCT8 CTNS FAM185A LUC7L2 MED8 MRPS2 PPP1R15A PRRC2C SMDT1 UCHL5 UTP18 YKT6 ZFYVE27

Column: 41598_2023_30892_MOESM3_ESM.xlsx-GSE48350-Unnamed_758
Caption: infection (Fig. 1a and Supplementary 1). Pathway Analysis of upregulated genes showed AGE-RAGE and p5**3**  Supplementary Information 3
Genes (15): ANKIB1 ANO6 BRWD1 CCT7 MED7 MLF2 PA2G4 PIP4P1 PSMD3 RELL1 RNF19A RNFT2 SARS2 SLC25A38 SUMO1

Column: 41598_2023_30892_MOESM3_ESM.xlsx-GSE48350-Unnamed_759
Caption: infection (Fig. 1a and Supplementary 1). Pathway Analysis of upregulated genes showed AGE-RAGE and p5**3**  Supplementary Information 3
Genes (16): ANKRD44 ASPH EXOSC2 GTF3C1 HMG20A LMBRD2 MEF2A NME1 PET100 PRDX6 RELL2 RGMB SLC25A37 VAC14 ZCCHC4 ZFP36L2

Column: 41598_2023_30892_MOESM3_ESM.xlsx-GSE48350-Unnamed_760
Caption: infection (Fig. 1a and Supplementary 1). Pathway Analysis of upregulated genes showed AGE-RAGE and p5**3**  Supplementary Information 3
Genes (17): ATP6V1A CCT5 CTTN EMG1 GABARAPL1 MDH1 MOB3B NDUFB6 PPP5C PRC1 RAD51C RNF34 SARNP SELENOT SPG11 USP14 VGF
